Gene lists read by software from the paper's tables and supplementary files (Rummagene). Names were converted to human gene symbols, whatever the organism studied; row order is not kept.

Genes (8): ELOVL6, CCL4, SLC23A1, HBA1, INSIG1, CAPN15, MMS22L, SPN
Column: pone.0174112.s006.doc-0-GeneSymbol
Caption: uniform and comparable(S2 Fig). Our experimental design is reasonable and the biology repeatability is good(**S3**)  The most significant difference gene in down-regulated genes.(DOC)  Click here for additional data file

Genes (12): IL7R, TNF, JAK3, IL2RG, PML, CD3D, CCND2, CD86, BIRC3, C4B, C1S, RBL1
Column: pone.0174112.s007.doc-0-Symbol
Caption: significantly enriched pathway terms. Many factors, including IL2RG,JAK3,IL7R,TNF,BIRC3,PML and CCND2, were involved in those pathways(**S4 Table**)  Differentially expressed genes in the main pathways.(DOC)  Click here for additional data file

Genes (10): LST1, ISG20, STK17A, TREML2, JAK3, ASB13, MAP7D2, HES1, SLFN5, SMKR1
Column: pone.0174112.s005.doc-0-GeneSymbol
Caption: showed in S1 Table and S1 Fig. The sample we use is uniform and comparable(**S2**)  The most significant difference gene in up-regulated genes.(DOC)  Click here for additional data file

Paper: PMC5363836
